Paper: PMC8553859
Source: Rummagene, which extracts columns of genes from supplementary tables. Genes are given as human symbols even where the study used another organism, and not in the table's order.

Column: 41467_2021_26534_MOESM4_ESM.xlsx-Homozygous_variants_of_ES-Gene_name
Caption: Chromosomal microarray analysis (CMA) using HumanCytoSNP-**1**  Supplementary Data 1
Genes (32): AGTPBP1, AMDHD1, AQP9, B3GNT6, C1QL1, CACNA1A, CCDC83, CLIC6, COPZ2, EPHX2, EPN3, INTS6L, KCNC3, MAGEL2, MED19, MEGF11, NIPBL, OR13H1, ORC4, P2RX1, RBM10, SAMD1, SCYL1, SLAIN1, SPTY2D1, ST8SIA4, STX5, SYN2, TAC4, UCKL1, VPS37C, WDR81
